Paper: PMC7789800 (part 1 of 4)
Gene lists read by software from the paper's tables and supplementary files (Rummagene). Names were converted to human gene symbols, whatever the organism studied; row order is not kept.

Column: 12864_2020_7182_MOESM8_ESM.xlsx-indel_dup-overlapGenes
Caption: Variant distribution for the singleton NA128**7**  Additional file 8: Supplementary Table S7. nanotatoR annotation of structural variants in the dual-labeled sample NA12878 dataset (SVmerge output). Content of the various tabs is detailed in the first tab (“LegendS7”) of the Excel book. SVs reported in the indel, inv., and trans tabs have undergone the default nanotatoR filtration (found in self molecules, passed chimeric score threshold). Columns in each sheet of the workbook are either a direct output of SVcaller or appended by nanotatoR, as indicated in column 3 of the table. In the all_PG_OV tab, the cells containing the query genes are highlighted in purple. Details about SVcaller columns are available at https://bionanogenomics.com/wp-content/uploads/2017/03/30041-SMAP-File-Format-Specification-Sheet.pdf
Genes (1370): ARFGEF2 TRPC4AP HAUS4 EPPK1 OR2T6 ARHGEF16 NOL4L GNG4 CLEC6A TMC6 DNAH17 LAMA2 MUSK EP400 DRC9 DPP10 PAK2 SBNO2 MIER2 LAPTM5 RFX2 MLPH GFUS ATP2B2 SLC25A39 LINGO2 NRDC NEDD4L GPR173 ETV6 DNM2 EPHA8 AMDHD1 BRI3BP SRP68 ELL FAM174B SVOPL NCAM2 ARFGAP1 EEF1A2 CUEDC2 PXT1 PITPNC1 MOGAT3 PLAT NEMF PHACTR1 TUBA8 SIRT1 MECOM MSH4 ZNF878 RAB3B ARHGAP24 GCH1 F10 TMEM178B LGALS9C NPHP4 RIMBP2 TARBP1 CFAP46 TJP3 CHID1 ARID2 CACNB2 CMYA5 ARSB MYCT1 ADAMTS7 ATP8A2 DNTTIP2 ARHGEF18 DDX10 FZD8 DGKB GRHL3 ADAM22 DISP3 PTP4A3 PTPRN2 CT45A3 SBF2 SYT17 IFT52 WDR86 NIBAN1 ZBTB34 KIF3B BAIAP2L2 OR2T1 XIRP2 TNS1 PRR5-ARHGAP8 CCDC88C CORO7-PAM16 ACTR3 ITGA3 GABRG1 MROH5 CCDC171 MICALL2 TNNT3 CD55 MOXD1 PLA2G6 VPS50 SHC2 HIPK2 DNAJC5 VPS53 TRIM67 LRP5 FAM13A SLC24A2 RSPH14 FAM149A L3MBTL4 ZNF468 NCEH1 PRKG1 CBX1 MAD1L1 GRM7 ZNF71 RAP1GAP2 CNST CACNA1H TEX29 CCN4 PCBP3 OSTN KIAA1755 GRAMD1B SFXN2 RBFOX3 AGBL1 RYR1 KIR3DL3 ASMT CNTN4 TMEM114 ZNF100 ANKRD62 IQCJ-SCHIP1 HRNR CRLF3 KNDC1 RAF1 NDC1 PSPC1 JAKMIP3 ZNF705B ATXN3 NCAPG2 MIDEAS TOP1MT LRCH1 PTPN6 TG SGCZ GPR35 NRAP HHAT DOCK8 PLAUR DYNC2LI1 SLC39A11 LITAF TPD52L2 CALY SEMA5B SRXN1 DYNC2I2 RIPOR2 LRRC27 CUX1 MYLK PXDC1 HIGD1A RMND5A GRK1 SLC9A9 AK5 TLE3 USF1 PDE3B HELZ2 SULT6B1 PSTPIP1 ARMH3 U2SURP CUL4A ANKFY1 LGI1 SREBF1 DLG1 GOLGA3 ADAMTS14 CCDC63 GRIN3A SIPA1L3 TMEM132D LHX9 EHMT1 MAN1B1 DIP2B HNRNPC IL33R ZNF665 DCDC2 ZNF605 MID1 C1orf167 ASTN2 NSDHL KIAA0825 JAG2 ZNF487 DPP6 CNOT10 RABGAP1L WDR27 ARHGAP39 PATJ C4B_2 SIMC1 ARHGEF26 MICAL3 SCARB1 TFPT EPHA3 SCN5A SLC35F3 CEP128 PKD1L1 CSGALNACT2 TCERG1L ATF1 DLGAP1 CTAG2 RRAS2 GSG1L FKBP15 DOCK1 ERC2 MAGEA4 EPHX1 PEX5L DACH2 SYNDIG1 ZNF30 SLC25A24 ODF1 ERC1 KCNN3 ZNF276 MPPED1 ACTRT2 GALNT9 NBPF1 SMG1 GBP3 EIF3H ASMTL TDRD12 MCTP1 TRMT10C DBNDD1 CHPT1 OR9Q1 OPRL1 JPH2 GPATCH2 FAM120B DCAF1 POLK DACT2 SAMD11 TSLIG1 ZNF236 PEPD NWD2 GALNT17 KCND2 AFAP1 SGSM3 CTCFL CPNE4 C2orf78 STK24 MED18 DPYSL2 ZDHHC11 HMGXB4 HCN1 NCKAP5 DISC1 PLXNB2 DENND1B ZNF791 DCAF6 RGN NPSR1 ARHGEF10 UNKL SERPINB5 TOP3A DLGAP4 SDK2 ABCC4 EYS SCAPER RAPSN SLC12A8 PHF2 SRPRB ABHD12 NRCAM PRKAR1B IFT81 SLC5A11 TYW3 HSPH1 HIVEP3 HMGCLL1 HS3ST2 LHPP KDM2B SCFD2 PIAS4 LHFPL3 TENT5D EBF3 NRP2 ARHGAP18 PRKCB ADAMTS12 MYO5B DYNC2H1 GLIS1 OSBPL5 PNPLA7 FHOD3 CCSER1 TANC1 GDF3 TCOF1 TUBGCP2 MED7 IGFL3 LGR6 EIPR1 FAT3 P3H2 MARCHF2 ZNF438 HS3ST4 PATL1 MXRA5 NRXN3 LYPD8 THSD4 TRIM54 TNKS CD109 SHMT1 ZSCAN22 KLK6 DDX51 MKNK2 GPC5 USO1 KIF26B C17orf67 GNAL CDH23 FXYD5 GNA14 SNX29 RAB37 MBNL2 FBXL14 RTL4 BPHL SLC9B1 NMT2 MVB12B SERAC1 GRTP1 RAP1A KDM2A CCDC102B CTSO OPRPN SNX24 SHISAL1 KLF7 DYNC2I1 LY75-CD302 ADAP1 MCTP2 PCNT ARHGAP15 ANKRD36 FBXO34 ZNF7 PLEKHA6 TTC16 THAP4 CCBE1 RASGEF1C TAF4B CIBAR2 TUBGCP3 SPNS3 MYT1L ZNF627 NCBP3 COQ4 TBCE TKFC ZNF365 ANK2 DSCAM IL1RAPL2 KIF1A ABR MBP ANO5 GABRA3 FUNDC2 IKZF1 PRDM16 TNK2 MCF2L2 ZBTB8A RPSA2 DNAH10 LTBP1 SESN1 HDAC4 SLC22A2 OR14I1 SLC10A7 FSIP1 GMEB2 RTEL1 TGFBR3 ITGA9 TFDP2 NKAIN2 EXT1 ADAMTS3 CMIP GLCCI1 MAP3K7CL ADAMTS17 WWOX OLFM1 MAST3 RTN4R WDPCP ECSCR RGS17 MEGF11 NPIPB7 MEGF6 CNBD1 ATG10 LMNTD1 MAPK10 EXD3 C10orf67 TMTC2 FRAS1 ZNF490 TRIM48 DTNB WDR97 SCML4 SLC44A5 SLC2A11 BHLHE40 SPIRE1 SPANXB1 ADGRL3 PCSK5 SMOC2 ZFP64 AFF2 CACHD1 NUP93 SLIT3 COL26A1 PIGK CAPN8 CDH4 C1QTNF8 DRC7 WDR25 RYR3 COL17A1 SNX9 TRPM4 SYNE3 LINGO1 FMR1NB GMDS FAM107B GRIK4 BAIAP3 GFRA2 ADAMTSL3 CFAP299 TOLLIP PTPRH ZBTB43 GABRA5 TMEM132B ECRG4 TSPAN9 GPBP1 HSD17B14 CHTF18 IFT140 ALDH16A1 PLCL2 WAPL MRPL21 CNN2 CFAP61 ANKRD36B CADM2 CLCN5 KRTAP5-5 ALPI SEL1L2 ATP10A INPP5D SGIP1 FLG RAD52 ARL13A TRA2A ARHGEF1 SHANK1 FARP2 TTYH1 BHMT SRPK2 ZNF880 CD3G AUTS2 TMEFF2 TLL2 SH3RF3 TTLL4 NFATC1 PARD3B CMTR2 SPINK14 TOR1AIP2 SLC8A1 GRIK3 MCM4 CNOT3 CNR2 TSC22D1 PPP1R7 ERICH1 DMXL1 ATP11A AVEN HYDIN PCCB FETUB GALNT18 MTCH2 PRIM2 MYOM1 RIN2 TGM2 PANK4 NCALD WDFY4 AP2A2 GNPDA1 RAD54L2 CD226 SEPHS2 PRKN PDCD1 CASTOR2 EIF2B3 ZNHIT6 RBMX2 KLHL6 CCNB3 LPCAT3 PTPRK NUMB LRRC4C IGH TMEM108 DNAH5 AKAP13 VCX2 SPAG16 DIRAS1 UVSSA HSD17B7 SH2B2 VWA2 OR10H5 C20orf96 GRID2 PRKCZ ASAP1 GRM2 CCDC6 FHIT INF2 SPMAP2 CLEC17A CKAP2 CACNA1B LAMA3 NT5C1A XPR1 ZNF385D TMEM161A VIT SCNN1D MUC12 PLEKHG4B ART1 MSRA KLHL23 NLRP9 GPIHBP1 BRF1 KCNIP4 AKR1C8 RGSL1 DCLK2 IQSEC3 TBC1D14 PDLIM3 ATXN1 CCDC77 FAM53A TUBB2B DEFB131A SALL3 PSMF1 NTF3 OPTC ERBB4 SEMA6A ARHGEF10L RNF2 ZFYVE28 KCNIP1 FBXO33 ARMCX4 NOC4L SLC20A2 LPGAT1 ABCB11 INSR PALLD EPHA5 RIMS1 NCOR2 ADGRB1 CFDP1 DHRS4L2 NCOA3 CSTPP1 TRPC6 ZDHHC20 CBS PRG3 FGGY CALN1 ANKLE2 MILR1 APOLD1 IFI16 TBL2 NEU4 ATAD2B NTSR1 DCDC1 CDH10 GALNTL6 EVC2 DEFA4 MTMR1 FAM135B UBE2E3 RAC2 MSH6 KCNG2 WDR47 PKP2 BRD3OS SLA2 PLCL1 SNTB2 CCDC57 SYN2 EML5 GGTA1 GPR149 SHISA9 PBX3 HEATR4 BIRC7 ZNF143 MASP2 CELF2 GALR1 TTC6 DAPL1 ADARB1 PTPN9 CLPTM1L RAB11FIP3 SLAIN1 SPOCK3 ZMAT4 TMPRSS2 MAGI3 ARID3B PKHD1 TOX2 LRP1 PRKCA SIRPB1 MERTK NRDE2 PPP1R14C B4GALNT3 TRAF6 ANO2 LRMDA PDE10A IFFO2 BANP TTC34 PLCB1 DTX2 FOXRED1 MOCS1 ANKS1B EXOC3L4 RPIA CDH13 CARD11 AHRR HACE1 DRC11 FAM163B HFE SGK3 FAM153A CRTC1 LHFPL6 TECTA ATP10B IQGAP3 PARP10 CLTCL1 SOX5 ITGA11 BTNL9 MGMT MED15 OTUD7A PTPRT SGTA IL2RA METTL21A RELN MYOM2 HROB KREMEN1 RXFP1 XIRP1 EED ADGRA1 EPHA10 GNGT1 SLC25A12 FURIN EML6 PXDNL MKRN2 VHL TAF4 SEMA3E RGPD3 TOM1L2 MGAT5B PRR16 CEP44 THRAP3 PXDN BAHCC1 BAGE LEUTX HERC2 SHTN1 MACROD2 TRPM3 MYRIP NOTCH1 CTDP1 GPI PIM3 CNTNAP4 MYO16 TMEM255B RNF214 TNR QTGAL ALG1L2 CHST10 PTPN4 CMBL LUC7L CR1 USP17L27 TPCN2 MINK1 ERG HS2ST1 LUZP2 GABBR2 ARHGAP20 INPP5A VGLL4 TAX1BP1 FAT1 FMN2 MAPKAP1 SFMBT2 MUC2 RUFY4 PPP1R8 GNA15 RER1 KIF26A MUC16 SHLD1 CYLC1 RTN1 TRIO NALCN THNSL2 MORN1 SHISA5 TTC27 CSMD1 ABCC6 ADARB2 ENTREP2 RFTN1 P2RX1 CELF4 RAD51B FLT3 SLCO4A1 DEFB107A GRM4 EPSTI1 MARCHF11 SHANK3 KCNK2 NEGR1 TMC1 CLPS LRP8 SORCS2 EBF2 TERT ROBO1 LAMA5 ALLC ABCB5 STON2 SF3A3 PGD CREB5 SLC25A26 ELMO1 DMPK CASP8AP2 ZNF138 CNTNAP5 MLXIP PDE8B COL5A1 CAMTA1 SYT2 GABRR1 HOMER2 TLCD5 TBCD OR11H4 NPEPL1 ZNF99 KIRREL3 RAB3C PITPNM3 CALB2 EML1 KGD4 MYO5C EIF4EBP2 CDCP1 USP4 OR6C3 BCL2 ZGRF1 KANK1 ADAMTS6 VSIG1 NOS1AP ADPRHL1 PPP2R3B MGAT4C CYP4F12 ZSWIM9 LPA PAK5 ST8SIA5 MYO18B TPH2 GRIK2 METRNL MEF2C TGM6 SLC38A10 PGGHG MAGT1 ACACA MARCHF1 FHAD1 RPS6KA2 PDE3A NGEF ADAMTS20 ABCA7 ADAMTS2 ACSL3 CAMK1D GOLM1 PDPR TYW1 EHBP1 ACTN2 DAAM2 PPP6R2 OOSP2 D2HGDH TNFSF13B CRYZ SLC9A1 ZNF566 FRMPD4 LIN52 CRMP1 WNK2 CTNNA3 ZNF728 KISS1 NT5M RPTOR SPIRE2 CACNG7 GRAMD4 AGXT CKM TECPR1 EFEMP2 SNRNP27 CCDC136 FLT4 COG3 CYP4F11 PKNOX1 UGT2B17 SPATA13 RUSC2 ASH1L KLHL22 PPFIA4 RHEX CFAP74 RERE TMPRSS6 ZFP14 GARIN1A PPP2R5A KLHL27 CCDC32 BSND OR4F17 TPO CBFA2T3 GNPTAB VAV2 DLGAP2 TSHZ2 ABI2 TMEM192 NTM PTK2B KCNJ6 CIMIP6 DMD SNRNP35 MYH13 MAPK3 CACNG2 RIN3 TRDN GSTA5 CELSR1 LRP2 SLC6A3 DNAH12 PITPNM1 YBEY GRID1 SLC24A3 DYNC1I1 ASCC3 ANKMY1 VEZF1 HTRA3 LRRN1 SPATC1 MCC SLCO3A1 MOSPD2 PCDH9 CPZ MTTP CCDC73 COL4A3 SLC22A15 SHC3 SLC35F1 COL4A1 CASP8 LIMK1 CLIC4 HSF2BP ING5 SLC2A9 FGF21 TSNARE1 PDE1C GNL3L CENPI KCTD8 COL18A1 COL6A1 DOCK5 SMN1 SNTG2 CNTN5 TCEA3 ARID1B NDST4 DGKD ATP9B TYW1B GALM DYM DMBT1 SLC2A5 HPCAL1 SMYD3 KAZN SAXO2 HSD17B11 EIF3B NADSYN1 CRBN MSX2 TBC1D16 DDR2 ODAD4 COL21A1 ANKRD30A VANGL1 KLHDC4 CCDC40 CCS SLC25A18 CAMKMT GABRG3 ASB5 PGBD5 PLPP4 KALRN SLC45A1 PPFIA1 KLHL32 KCNB2 PYHIN1 KCND1 ZC3H7B TRARG1 AGBL4 MTUS2 RABL2A MSRB3 DRD3 PLXNA4 KCNQ2 ST7 PRAMEF22 PHYHIPL TBPL1 FBXO47 EPHB2 SLC66A2 DNAH6 BBS5 SENP7 RNF213 ZNF674 BCCIP CHRNA4 A2ML1 PDE2A DYSF TP73 PCDH11X DHRSX GRIN2A FNDC1 COL22A1 KDM5B IDI1 SLC15A5 P2RY8 ITPRID1 PINK1 RNF38 CRTC3 TBC1D22A VIPR2 SWAP70 LEPR IP6K2 MYO7A LDLRAD3 SDCCAG8 TYK2 PTPRD CHLSN TMEM132C APP SYK RBM6 ULK4 RFX3 RPS6KA6 ZNF383 RPH3AL ADCY8 KCNH5 MAP3K13 SORBS2 TMLHE SART1 GPA33 CCL21 U2AF2 TUBGCP5 CREBL2 TXNDC16 COL4A2 GRIN2B MUC19 AMPH ISOC2 NSMF ATP1B3 PDZK1IP1 SUCLG2 CCNL2 DCBLD2 ADAM12 COMMD7 MED27 PNPLA3 VAV3 RUFY1 TMCO4 USP12 TRAPPC9 CHL1 TWIST2 OR8U8 PDGFD SPATA3 PAX1 MYO9A TMEM163 DLEC1 STK10 CAMKK2 CDH3 CABIN1 ZBED8L MYEOV FOXK2 COL23A1 SBK2 LBP NCAN DGKE SAMM50 TCF3 FGF16 RYBP LMF1 SDK1 BCAS1 RGS7 SPEF2 ZFAT CAMK2B NCF4 UNC5C OGDHL GPKOW SCARA5 TENM4 THBS2 PSD3 PCGF3 COL19A1 HSPBP1 CELF5 CNTNAP2 TMEM170A OBP2A MYLK4 WDR7 PIAS1 MUCL3 GPR158 SVOP MCF2L EXOC2 GALNT15 ZNF57 ADGRB3 NUTM2B CPED1 KDM6B H1-7 ADAMTSL2 P2RY2 ZNF443 CAPN15 FUT9 MUC4 CNNM2 DEUP1 SESTD1 DDX46 CIROZ TAFA5 ASB9 CHST13 IP6K1 PAIP1 EVA1C PRPSAP2 TDRD5 DUS3L PKD1L3 MGAM LSG1 GCGR MTBP DPEP2 SLC12A7 TXNRD2 TRIM8 COMMD9 ADCY1 RNF170 ACACB MAEA ULK1 TMEM242 SCNN1A UBE2QL1 GUCY1A2 IRS2 RIC3 C1R UNC79 LPP KDM4B TRIP13 DIP2C CACNA1G HPSE2 C4BPA CIMAP3 OR2W3 STK32C UNC5A NXN MAP9 ASAP2 SPI1 TRAPPC12 ACAA2 CAPN9 C2CD2 SHANK2 SLC5A8 CWC25 RSRC1 STAB2 KIAA1549L SLC6A12 EGR1 LOXL4 DRD4 RFLNB CACNA1C CATSPERB DCLK1 ZDHHC14 SEC23A MROH1 RGS10 BUB1B VCX3A ZNF714 MRTFA BRSK2 PCCA PIGQ KIF5C RASA3 CDHR2 TRPM8 APC ADGRE2 AREG PHF21B GABRB3 KCNK3 PHRF1

Column: 12864_2020_7182_MOESM8_ESM.xlsx-all-overlapGenes
Genes (1418): OOSP2 NXN CAMK1D GRIN2A PRAMEF22 NKAIN2 LSG1 SPATA13 TNNT3 SWAP70 TTC34 LHX9 EPPK1 CHTF18 UNC5C MYO18B ZNF443 NFATC1 HSPH1 EHMT1 SPATA3 BRSK2 GCGR CIMAP3 COL4A1 CT45A1 AMY1A KLF7 SLC5A8 RIPOR2 BRD3OS IRS2 CCS SGTA ADARB2 BCL2 CDH10 C2orf78 GRIK4 TMLHE THRAP3 SENP7 FUT9 ZDHHC14 PPP6R2 TECTA P2RY8 TERT SPIRE2 DIP2C ARFGEF2 FGF21 ABCC4 PHRF1 SORBS2 TNS1 PTK2B KCND1 RABL2A SLC12A8 CDHR2 CAPN15 VANGL1 FHOD3 SLC9B1 CPNE4 ING5 BANP DDX10 LGALS7 FAM234A SLA2 PSD3 MYLK4 NPIPB15 MIER2 SHISA9 UVSSA WDR86 RNF213 LHPP IQGAP3 DNAH6 ARMH3 DMPK SLCO3A1 CMBL PCCB FRAS1 THAP4 RTL4 TDRD12 KDM2B FXYD5 FAT3 SPEF2 SFMBT2 ZNF665 SLC44A5 CDCP1 JPH2 KRTAP5-5 CDH13 ADCY8 DTX2 CIMIP6 EML5 KIAA1549L TP53TG3B NSDHL KCNG2 CKM MSH6 RIMS1 ISOC2 KDM4B BCAS1 PPP2R3B RAC2 LHFPL3 KIRREL3 CSGALNACT2 PSTPIP1 ANO5 ALLC GPR149 ETHE1 RRAS2 CRLF2 ART1 NTM SLC26A9 CAPN8 CCSER1 KCND2 GPATCH2 OR11H4 SESN1 PLXNA4 ITPRID1 RUFY4 ARID1B TYK2 MYCT1 UNC5A GABBR2 KNDC1 CACNA1G ZFP14 MEGF6 LRRN1 PKP2 WDR7 DGKE A2ML1 CATSPERB RGS7 TPD52L2 FBXL14 RAD51B VWA2 DACH2 FAM53A MARCHF2 NCAM2 NOTCH1 MKRN2 NDST4 CFAP46 HCN1 SHANK2 CCDC6 VSIG1 DYNC2LI1 DCAF1 ST7 CASP8 SNRNP35 TKFC SLC2A9 GSG1L SHLD1 EPHA3 MUC19 ZNF30 FMR1NB SCN5A TLL2 OPRPN CKAP2 NRDE2 SHISAL1 CD22 DMXL1 HS3ST2 CACNB2 PXT1 GNA14 SYN2 PKD1L3 ARL13A CREBL2 LIN52 GNA15 CPZ KCNH5 CBFA2T3 PHF2 ACTN2 TCERG1L EPHA10 TARBP1 RTEL1 TRPM8 TOR1AIP2 DCAF6 ARID2 CLEC17A DNM2 GRM2 SGTB FLG NCEH1 LGALS9C DCDC1 IFT140 KCNK2 CD3G AKR1C8 CRYZ PCDH11X GALNT18 ZNF490 MED15 COL18A1 NT5M PITPNC1 COL5A1 DRC11 CNN2 BTRC DRC9 MED27 RFLNB LYPD8 ZFAT MUC2 SLC22A2 ADAM22 STON2 MERTK CEP128 TRA2A ABR CFAP299 SEMA6A FMN2 RUSC2 DDR2 TRPC6 LAMA3 ETV6 ZNF365 CFAP74 TRIM67 AHRR SERAC1 NEDD4L RGN ITGA11 SYT17 ROBO1 COL4A2 CELSR2 OPRL1 GNG4 PRKAR1B PTPN9 ANKRD62 HIPK2 SLC2A5 ALPI ARHGAP18 PLCB1 RAB3C COQ4 CLEC6A CNNM2 BAHCC1 TYW1B ANKMY1 FURIN HTRA3 CRBN SLCO4A1 RHBDL2 CD55 LITAF CTSO GPBP1 MBP ZNF705B GPA33 CHRNA4 EML1 ZNF674 WNK2 CLCN5 MINK1 PRPSAP2 TXNRD2 MAN1B1 NPSR1 HIVEP3 GLIS1 MYO5C ACTRT2 ZNF605 BUB1B LY75-CD302 NCAN RPS6KA2 RBFOX3 KCNIP1 COL17A1 SREBF1 DNAH5 FAM149A MASP2 KIR3DL3 DYNC2H1 ZBTB8A CCDC57 ECSCR RGSL1 IP6K2 FSIP1 CUEDC2 SRP68 GOLM1 CUX1 FETUB ARHGAP39 ABHD12 UBE2E3 MAGI3 DYSF UBE2QL1 HPCAL1 VEZF1 IQCJ-SCHIP1 ABCC6 WAPL PLEKHA6 TFPT CBS SPANXB1 LAMA2 DISC1 KLHL32 TMC6 NRCAM SLC35F1 CHST13 SLC9A9 RELN CBX1 KCNB2 GARIN1A DYM SERINC2 PRKCB OR6C3 STAB2 NOC4L TMEFF2 PCNT EPHA8 NRXN3 NEU4 FLT3 MROH5 DHRSX RPS6KA6 LHFPL6 AFAP1 ARHGEF10 SART1 ADAMTS20 ERG MORN1 SLC6A12 ATP10B C2CD2 GLCCI1 CHL1 OR9Q1 IFI16 MRPL21 SNX29 CTNNA3 C1R MTUS2 USF1 ADAMTS14 DGKD SORCS2 PLCL2 TMPRSS6 PAX1 GRAMD4 SHANK3 LGI1 COG3 CASTOR2 SLC25A24 TMEM242 EIPR1 PBX3 SPI1 APC IFT52 PTPN6 PLXNB2 SLC10A7 OR2T1 RIC3 METTL21A ZNF878 TP73 CMTR2 MYEOV DISP3 C20orf96 GPI ACACA DCBLD2 ZBED8L SGSM3 ZBTB43 STK10 ODAD4 MCC DIRAS1 WDR27 TPH2 NTSR1 SGIP1 CCNB3 TLE3 TENT5D SLC24A2 CCDC88C LOXL4 BSND KIF26B GFRA2 AGBL4 DLG1 HS3ST4 ABCG2 ARFGAP1 MUCL3 ZNF383 MAP9 FLT4 CORO7-PAM16 PRKG1 CACHD1 KCNK3 PXDNL SLC24A3 GRAMD1B PDE10A TMEM132B XIRP1 FOXK2 SRPK2 RAD52 RFTN1 TMEM255B CNOT10 ATP10A DEUP1 NUMB SLC66A2 NRAP IRF4 PAK2 MYOM1 PGD DACT2 ADCY1 CLPS GRIN2B RMND5A TUBGCP5 SHMT1 TTC16 DRD3 DAPL1 COL19A1 AVEN TYW3 MAGED4 SPOCK3 CCDC171 TWIST2 TRIP13 GRID2 CT55 TUBGCP3 KLHL6 FBXO47 VAV3 MED7 UNKL CENPI LUC7L PRG3 SFXN2 RGS10 DOCK5 MUC16 KANK1 GRIK2 OSTN RAP1A ZNF791 NADSYN1 ARHGEF26 ST8SIA5 SLC25A12 GABRG1 TECPR1 PGGHG QTGAL SLC9A1 USP17L27 RIN3 TMEM114 CYP4F12 ADAMTS7 KISS1 ZNF57 TAF4B EEF1A2 CFDP1 CIROZ ELMO1 SRPRB ADAMTSL3 MYH13 PKD1L1 SHC3 CABIN1 OTUD7A NCAPG2 GSTA5 MICALL2 EXT1 EIF2B3 CFAP61 PRORP PLPP4 EEA1 TSHZ2 SPATC1 DNAH2 KLHL27 GALR1 RERE BAIAP2L2 TMEM132C PPFIA1 TRMT10C DUS3L CALB2 DHRS4L2 HELZ2 KSR2 ADAMTS3 KIF26A GRK1 CALN1 GRHL3 HOMER2 ARMCX4 PNPLA3 STK32C KIF1A ADAMTS6 MKNK2 ZNF276 THNSL2 KCNN3 PRDM16 CNST LDLRAD3 ERC2 MGAT5B SLC6A3 BIRC7 ACTR3 MTBP HYDIN MAD1L1 ANKFY1 ZNF714 ZNF143 RPSA2 MYO7A ERICH1 ANKRD36B RFX2 APP LRP5 KLHDC4 ITGA9 BHMT CNTNAP4 KCNJ6 EPHA5 ERC1 ADGRB3 MUC12 TSPAN9 PDGFD LMF1 PDCD1 ZNF487 AUTS2 PIAS4 DLGAP2 FNDC1 KDM5B AMDHD1 WDPCP GABRR1 TGM6 PDE3B EGR1 SNTG2 ERBB4 TRIM48 MACROD2 CIBAR2 INSR C1QTNF8 NGEF CNBD1 MCF2L2 KCNIP4 MYT1L LGR6 DDX46 PLAT PTPRH TMPRSS2 DEFA4 ODF1 COL26A1 ADGRB1 PTPN4 ZSCAN22 EVC2 MOCS1 PHF21B RAB11FIP3 F10 MUC4 CRTC1 ASB5 TBPL1 MGMT SGCZ PITPNM3 MAP3K7CL TRAPPC9 GALNTL6 CTCFL SMN1 EIF3B ATG10 GBP3 LINGO2 NOL4L EPSTI1 TPO SH2B2 TBCD ANKS1B CNTNAP5 DEFB107A SMG1 MVB12B TRIM54 CALY RASGEF1C HAUS4 MAST3 VPS50 DCLK2 UNC79 SPMAP2 RYR3 MAPK10 ZNF566 LINGO1 CTRB1 AGXT SLAIN1 USO1 TUBA8 SLC38A10 ELL NCOA3 ATP9B SBF2 KDM2A FOXRED1 TOP3A SHISA5 RNF214 ULK4 PARD3B ST14 ZNF565 MTCH2 PLCL1 LAMA5 HMGCLL1 PINK1 COMMD7 ZFP64 OLFM1 FAM163B KAZN CACNG7 LEUTX ARHGAP24 U2SURP CNR2 CR1 PKHD1 WDR47 DRC7 KALRN MCTP2 LPP INPP5D PHACTR4 LRP2 AMPH NRP2 MGAM NCALD ARHGEF18 YBEY BCCIP ATP11A FAM135B ZDHHC20 CRLF3 CWC25 NALCN BHLHE40 TMEM178B SYNE3 PYHIN1 PATL1 EML6 ASAP2 GNPDA1 KLHL22 GRIK3 RHEX AKAP13 FKBP15 ARHGAP15 LRCH1 JAG2 DDX51 ABCB5 TAFA5 ACACB EHBP1 MSX2 OGDHL CTRB2 SBK2 NLRP9 CRMP1 PDE1C ZNF99 GABRG3 CAPN9 NSMF HFE ALG1L2 PDE2A TTC6 TFDP2 PCSK5 SEC23A IFT81 CACNA1H CMIP SAMD11 VCX2 HNRNPC RNF2 CACNG2 TTYH1 PALLD DMBT1 ZFYVE28 SMOC2 ZMAT4 SHC2 SLC25A18 DNTTIP2 MGAT4C GNGT1 MOSPD2 EIF4EBP2 MLPH TOM1L2 TRARG1 GPR158 DPEP2 PAIP1 ADGRE3 TCF3 NPEPL1 PCBP3 PTPRT TUBB2B PIAS1 ZNF880 PLA2G6 TYW1 BBS5 HSD17B11 P2RY2 CHLSN TGFBR3 CHST10 ATF1 DBNDD1 TSNARE1 DSCAM PPP1R7 B4GALNT3 ZNF728 RNF170 CNTNAP2 MYO9A PRKCA LUZP2 TANC1 PTPRK PRIM2 ABCA7 SBNO2 FGGY FARP2 HEATR4 SOX5 ITGA3 THBS2 TTLL4 GNAL DYNC2I2 COL22A1 APOLD1 LRRC4C U2AF2 PITPNM1 SLC39A11 IKZF1 ADAMTS17 SCML4 AFF2 NRDC SNTB2 CCDC77 FAT1 SLC12A7 PPP1R8 DMD TNKS P3H2 CD109 ANKRD30A TRPM3 ZGRF1 ADPRHL1 EYS HHAT CT45A3 BAGE DTNB SLC25A39 SCARA5 DENND1B NUP93 LTBP1 SF3A3 EIF3H PLEKHA7 GOLGA3 OR14I1 SCFD2 HERC2 TMEM161A ECRG4 OSBPL5 MXRA5 TBC1D14 SIMC1 COL21A1 CDH23 MICAL3 ANK2 GPR35 ANKLE2 CNTN5 GNPTAB HRNR PTPRN2 TRDN VPS53 DLGAP4 BRI3BP PCDH9 NMT2 SLC25A26 TNR C17orf67 SDK1 GRID1 SCARB1 DAP3 MSRB3 NIBAN1 TBC1D22A RPTOR PLAUR SESTD1 MARCHF1 CUL4A ASCC3 VIPR2 EPHB2 PEX5L STK24 NCOR2 EDNRA TMEM132D NWD2 BTNL9 GCH1 PDZK1IP1 IDI1 ASTN2 FBXO34 PKNOX1 ABCB11 COMMD9 DYNC2I1 HIC2 C4BPA GMDS LPGAT1 GABRA3 CSTPP1 L3MBTL4 CACNA1C CRTC3 RAF1 NCF4 ATP2B2 ADGRL3 VAV2 SDK2 TSLIG1 MTTP ADARB1 IFFO2 TSC22D1 CYLC1 LMNTD1 OR11H1 SAMM50 RGPD3 TRIM8 SNRNP27 PSPC1 SEMA3E SCNN1D SLC35F3 SLC15A5 VHL CHID1 NEGR1 FAM107B ADGRE2 IL2RA IGH DPP10 SULT6B1 PRR16 PSMF1 LPCAT3 RXFP1 KIF3B CAMKK2 CYP4F11 NEMF NT5C1A SIRPB1 KLK6 OPTC NTF3 ASMT XIRP2 CTDP1 C1orf167 TJP3 RUFY1 PIGK HPSE2 LRP8 MOXD1 TBL2 LEPR PEPD SLIT3 OR2T6 DNAH17 INF2 GPIHBP1 RSPH14 CLEC18A ARHGEF1 PATJ TMEM170A TNK2 EXD3 PIGQ MAEA WDFY4 BRF1 MYO16 NDC1 SLC5A11 DYNC1I1 IQSEC3 ATXN3 RYR1 BPHL USP12 SCAP DNAH12 RAD54L2 D2HGDH CELF2 COL4A3 GUCY1A2 TRPC4AP CACNA1B ALDH16A1 SLC45A1 OR8U8 PCGF3 ADAMTS2 TNFSF13B CSMD1 KGD4 CCNL2 FRMPD4 KREMEN1 OR2W3 MCM4 RAP1GAP2 NBPF1 PHYHIPL MED18 MILR1 FAM153A TLCD5 ZNF438 CTAG2 DNAH10 RER1 SRXN1 TMEM192 IGFL3 RPS6KB1 WWOX WDR97 ATAD2B SYNDIG1 JAKMIP3 RSRC1 MOGAT3 TOLLIP SPAG16 TMEM108 MTMR1 GGTA1 CCDC32 PDE3A TPCN2 P2RX1 MEGF11 OR4F17 PRKCZ TMC1 TEX29 ARHGEF16 INPP5A BAIAP3 GPC5 LRRC27 ZNF138 RYBP SLC22A15 TXNDC16 RAPSN FUNDC2 RFX3 PXDC1 WDR25 PRKN GALM GABRB3 CCDC136 NOS1AP DPP6 MSRA TCEA3 ASH1L LGALS7B TENM4 CCDC73 CELF5 GRIN3A SGK3 CLTCL1 VIT TAF4 GABRA5 SVOP MYRIP TOP1MT ECE1 HSD17B14 ULK1 PNPLA7 ZNF627 DRD4 CAMKMT MLXIP MAGT1 ATXN1 ZNF236 PTPRD FHAD1 CDH4 LIMK1 OBP2A RPIA DOK7 EBF2 ENTREP2 GALNT9 CLPTM1L ARSB TMCO4 CCDC63 IL33R KIF5C CCDC102B ATP8A2 CCDC40 DLGAP1 VCX3A LRMDA SUCLG2 DNAJC5 COL23A1 TGM2 CREB5 ASB9 LAPTM5 MSH4 ANKRD11 TRPM4 NCKAP5 SYK RABGAP1L NUTM2B CHPT1 AREG MIDEAS HSD17B7 C4B_2 PANK4 SEPHS2 LRP1 PPP1R14C TRIO ZSWIM9 SLC8A1 OR10H5 CAMTA1 CHADL NCBP3 SPNS3 TCOF1 CD226 CNTNAP3 GALNT17 CNTN4 KLHL23 GFUS CELSR1 GPKOW CLIC4 ZNF71 MAP3K13 SERPINB5 USP4 TUBGCP2 POLK ADAM12 KIAA1755 PTP4A3 CASP8AP2 NPHP4 ABI2 AP2A2 PIM3 SCAPER SNX24 MAPK3 RIN2 SLC2A11 EVA1C TRAPPC12 SIPA1L3 ZNHIT6 ANO2 CELF4 MARCHF11 FAM174B CAMK2B MPPED1 RBM6 SPIRE1 KIAA0825 FHIT TG ZNF7 CCBE1 FGF16 CEP44 RIMBP2 ASAP1 DLEC1 PHACTR1 HSPBP1 SHTN1 MCF2L PLEKHG4B PPFIA4 CTSE GALNT15 TRAF6 GDF3 NBPF4 PRR5-ARHGAP8 MROH1 PPP2R5A ADAMTS12 SLC20A2 RTN1 DEFB131A SMYD3 MID1 SHANK1 AGBL1 GPR173 ASMTL ATP1B3 LBP EXOC2 DGKB ARHGEF10L SALL3 EED TBCE ARID3B SIRT1 ANKRD36 ZC3H7B H1-7 CNOT3 IP6K1 MEF2C SCNN1A VGLL4 DAAM2 CPED1 SYT2 HS2ST1 METRNL MUSK PARP10 FBXO33 C10orf67 GRM4 ZNF100 CDH3 ZBTB34 MAPKAP1 EP400 PXDN XPR1 CMYA5 PGBD5 GRTP1 TAX1BP1 SRPK1 EPHX1 TMEM163 RASA3 NPIPB7 FAM13A MYOM2 ZNF468 FAM120B KDM6B CFAP54 DCLK1 SDCCAG8 HROB ACAA2 SPINK14 COL6A1 ADGRA1 HIGD1A RAB3B MBNL2 THSD4 TDRD5 PCCA MYLK SNX9 ZNF385D RTN4R PDPR DCDC2 IL1RAPL2 FZD8 RPH3AL SAXO2 MAGEA4 ZDHHC11 RAB37 EBF3 ADAP1 ARHGAP20 SEMA5B TTC27 TBC1D16 MECOM TMTC2 SVOPL SH3RF3 RNF38 GRM7 KCTD8 RBMX2 TOX2 HSF2BP PDE8B DOCK8 CADM2 CARD11 MYO5B GNL3L HACE1 CCL21 GMEB2 ADAMTSL2 LPA RGS17 ACSL3 EFEMP2 DOCK1 PDLIM3 CCN4 MCTP1 MRTFA HDAC4 UBAP2 SEL1L2 DIP2B UGT2B17 KCNQ2 AK5 EXOC3L4 HMGXB4 PAK5 DPYSL2

Column: 12864_2020_7182_MOESM2_ESM.xlsx-indel_dup_both-OverlapGenes
Caption: The complete, unfiltered nanotatoR output file for NA24385 (GM24385) is available in Supplementary Table S**1**  Additional file 2: Supplementary Table S1. NA24385 nanotatoR-annotated structural variant results. Content of the various tabs is detailed in the first tab (“LegendS1”) of the Excel workbook. SVs reported in the indel, inv., and trans tabs have undergone the default nanotatoR filtration (found in self molecules, passed chimeric score threshold). Columns in each sheet of the workbook are either a direct output of SVcaller or appended by nanotatoR, as indicated in column 3 of the table. Details about SVcaller columns are available at https://bionanogenomics.com/wp-content/uploads/2017/03/30041-SMAP-File-Format-Specification-Sheet.pdf
Genes (1229): RGPD8 CSMD3 ADGRD1 SLC2A5 SSC4D RFC1 ZNF521 ZBTB34 RSPH14 TBC1D22A DGKH MEGF6 NLRP9 SPEF2 SLC20A2 CNTN5 SUCLG2 AFF1 RNF17 CCSER1 ZNF778 TENM4 PTTG1IP TG AKT3 DLGAP1 PLD5 ATP8A2 PAN3 SCTR ZFPM2 SCAPER PALM2AKAP2 ADAMTS6 FARSB RNF213 A4GNT LRP5 RPA1 DHX57 DENND1B TPH2 TMEM117 TXNDC16 SLC37A3 AP4E1 IL33R THBS2 RYR1 ITGA1 KIAA1549L IQCJ-SCHIP1 NUMB DAP3 ZNF605 SNTG2 CTNNA3 CIITA OR8U8 GABRA2 SLC2A9 CDH13 PRKCA SLC25A30 ITGA9 PPP1R8 KCNG2 COL4A3 NPHS1 VEZF1 TMEM168 DDX6 CNNM2 MYO18B PDLIM5 RAD51B BICD1 PDE1A CSGALNACT1 FBXO47 TMC6 PLCB1 UNC5C NTSR1 ZNF385D PKHD1 SRPK2 KCNMA1 TRAF6 DOCK1 DNM2 U2SURP KLHDC4 GALNS CCL19 PIAS1 TAF4B TMEM202 GRID2 TFPI DRC11 MAP3K15 DCLK1 GPD1L PTPRN2 FBXL5 SART1 B9D2 VAT1L KIAA0232 ZNF99 RHOJ RUFY1 MTTP ULK4 STX2 PTPN4 XYLB MAST4 SLC9C1 LRRC36 UIMC1 RWDD2B ADAMTS9 CCDC57 ARHGAP42 AGPS MLC1 AARS2 HTRA3 GMDS MKRN2 MRPL21 CFAP90 ELMO1 ABCC6 PDE3B PEPD NOVA1 F7 C1orf105 CFI TRPC6 PTPRD UNC13C KCTD8 MYBL2 VHL ABLIM2 TGM2 RPTOR INPP5A ZNF543 RAD23B CDH7 FBXO34 ARHGAP19 MACROD2 CCDC117 MEGF11 ADGRV1 DSC1 ATP11A SPATA3 PARVB SIRAL1 TMTC2 TBCD LHFPL3 CYP4F12 DMBT1 INSR GIP ANKRD27 LDLRAD3 SHANK3 IPCEF1 CNOT10 WNK2 RTL4 RAB3C MED27 AK5 PJA2 ITPKB CUL4A SLC1A2 NAALAD2 RGS7 SUN1 ADPRHL1 CASP8AP2 CARS2 PTPRM DCLK2 ADAM10 ZNF100 RSRC1 WAPL SLC35F3 C20orf203 ANO5 RIN2 KIF1A ZNF236 MICAL2 SKA3 CYP27C1 P2RY2 CYLC1 AP3B1 PITPNC1 MYO1B IL17RA UBXN8 FRAS1 FOXJ3 BAGE CIMAP3 FLI1 TOP3A KIF5B DCC SEMA5A GRAMD4 PDE8B MCF2L ZHX3 USP12 GPR35 MAGT1 CMIP MBTPS1 GPX6 CAMK1D GNGT1 ABTB2 BCAT1 HYDIN NT5C1A HHAT ZBTB8A TUBA3C KGD4 COL28A1 MTUS2 SENP6 MINK1 SCAP IFNAR1 EML1 PADI3 ARID2 PTPN9 ABLIM1 ANLN SLIT3 LBP MELTF ASAP1 POTEC NKAIN2 DDX51 SLC22A24 LRP8 SMARCC1 TRIM54 SLCO3A1 TM9SF4 RANBP9 THSD7B PXDNL RFX3 VPS37B NUF2 ACVR1 RAB1A DMXL1 DSCAM NUP93 PPP2R5A TTC29 SCML4 TLCD5 COMMD7 ZC3H3 FAM186B KDM2A ANO2 ADAM22 CASK KCNB2 PTPRK CLEC6A COL4A2 ZDHHC2 DNAH5 BRI3BP ADARB1 SLC22A2 CAMK2B DMPK NALCN PLAUR DEFB131A SMUG1 NOL4 SLC9A1 DAB1 CDK14 TLCD3A GJD4 SORCS2 GARIN1A CAMSAP1 ABCB11 SYNPR LPP HOMER2 RPIA MCTP1 FHIT COL5A1 LRBA LRRC69 TNFSF13B CACNA2D1 MGAT5B DACH1 RASGEF1C NCAM2 DYNLRB1 KIRREL3 ABCA13 MYCT1 SEMA3A COL19A1 EPHA5 RGPD6 KIF26B VGLL4 EPHA8 GNPTAB CABLES1 NRDE2 CPED1 SHISA5 ACTRT2 PEX5 JAM3 RIPOR2 ENTREP2 NDUFV3 KLK4 PIWIL1 ANK2 PGCKA1 TCERG1L ZNF415 CABIN1 MSI2 SCUBE1 ADARB2 GRHL3 TSLIG1 TECPR1 LUZP2 SLC5A11 CANT1 CDHR2 DEPDC1B LGI1 COL9A3 LRFN2 RUSC2 CAB39L SNX29 SLC17A5 MARCHF1 PATJ ZMAT4 BCL11A FYB2 MYO7A OR11H4 ADGRE3 EGFR MARK1 OGDHL CCN4 RGPD3 NIBAN1 FGFR2 TMEM170A MUC19 MYLK4 SLC15A5 NDC80 EIF2B3 UNKL TMEM178B IKBKB ECRG4 MICALL2 MAPK3 FNDC1 ENOX1 FAM135B RFX2 ATP2B2 SLC1A7 FKRP DLGAP2 GARRE1 KCNN3 MON2 ABCB5 NFATC2 ACACB CMTR2 EPPK1 TMEM41B SAMM50 CRTC3 METRNL SNTB2 BCAS1 CEACAM21 ADAMTS12 NEK1 VAV2 BHLHE40 RIN3 STK24 KDM4C TUBGCP2 FAT3 PLEKHA7 KCNK10 PLCL1 CD2AP FGD3 SRSF9 LRRC9 GALNT9 NF1 CPNE4 ADAMDEC1 MYO10 NFIB ARHGAP18 APOLD1 CHRNA4 PRSS38 BCL2L1 TCF7L1 CARD11 COMMD9 GABBR2 NCAN IL2RA CAMTA1 OSBPL10 DCDC1 XRN2 ZNF716 TAFA1 FRMPD4 PDE2A PRKCI MRTFA KIF26A GRTP1 ANO3 MCPH1 TPCN1 INSIG1 SDK2 ZNF57 SLC22A12 LEPR PCDH19 SBF2 NRG3 TUBGCP5 ADAMTS2 SHISA6 ZNF565 GRIN3A CPVL UNG KDM4B SYNM KLF13 PKIB PHACTR1 TMPRSS6 ZNF516 RABGAP1L ADCY1 CALY RNASE1 TRPM3 PPP6R2 PSORS1C1 DCAF12 SYPL1 GALM CFAP46 AGMO MSRA THNSL2 GRK5 ZNF560 ASAP2 PCCA SNRNP35 EEA1 ARHGEF26 ENPP3 PRPSAP2 DYSF VCX3A TMEFF2 METAP1D MAEA PTK2B TPO NCF4 CR1 STRN3 C9orf85 CTSO POU6F2 AFF2 MYOM1 SDCCAG8 PSD3 GABRA5 BRD3OS PCLO CHST13 MVP JMJD1C NEFM STMP1 ACTG1 DIP2C LRMDA HSD17B11 MCCC1 CLTCL1 MROH5 TRIML1 GLIS1 ITPR2 LRRC7 ITGA11 CLPTM1 RERGL CCBE1 DTWD2 PALLD NEMF CTDP1 DLEC1 VPS50 ZFYVE28 ARHGEF40 OR6C3 OVCH2 TRIM8 ALDH5A1 RANBP3L EFCAB6 CIP2A POLA2 SERINC2 CLEC19A GOLGA3 ANKRD36 GRAMD1B GRM4 CFAP44 RBCK1 LHPP DISP3 ARID3B CTHRC1 CELF2 TKT SUCO CIROZ TUBGCP3 CTNNB1 RFC5 CALB2 TRAPPC9 SPTLC3 SLC35F1 NRXN1 PRKN OLFM1 PROZ TMEM163 LRRC4C KIAA1958 ASB5 SORBS2 CNTN6 TEAD1 SPOCK3 CSTPP1 CD109 MPPED1 SMPDL3A KDM5B PKD1L3 PIGN SLC2A8 ROBO1 OXR1 SLC45A1 LHFPL6 IFT81 PITPNM1 PSMF1 GASK1A EPHA3 FHAD1 CCDC110 EXOC4 MCM10 MAGEA4 QTGAL ZC3H7B NUTM2F SAGE1 CPAP TAF3 MARCHF2 MED12L TAFA5 THSD4 GRIK4 COQ8A CHRNB3 CDC27 FAM107B SHANK2 TTC28 MCC PCSK5 SNX9 RAP1GAP2 OR11H2 ANKS1B LMNTD1 SRRM1 GPBP1 RHBDL2 NFIA HIVEP1 EYS DDX46 ERC1 PRDM16 GNG4 DNAJC24 SEC23A ING5 SPECC1L COL5A2 HS3ST2 TANC1 VPS53 ACSBG2 ZNF16 SPAG17 CLIC4 GALNT17 C20orf96 ADAMTS3 GRIK2 TCP11 KCNJ6 CTNND2 SPINK14 FUT9 PPP1R14C ADGRL3 JPH2 DYNC2I2 MBNL2 BCO2 LIG3 PTCRA CDH4 MSRB3 ATG7 ATP10B ZNF730 TSNARE1 AFDN ITPRID1 TERB1 PBX3 ZNG1F ANKRD55 NRXN3 AXDND1 CLPTM1L ADCY8 CDH12 OPTN PCDH15 SVOPL PPP1R12B FMR1NB DCAF6 SEC62 SMAD1 CCDC66 ELL ATP10A KLHL32 CCDC33 DHRS4L2 TNKS CDC42SE2 DYM TTC7B ARL13A KDM2B TTLL1 PAPPA2 TBCE UBE4A UNC80 USO1 PDZRN4 MAP9 MKNK2 LAMA2 LGR6 PCM1 USH2A HOOK3 SUPT3H UBE2QL1 EXOC2 ADAMTSL3 HPSE2 ASTN2 SACK1F WWOX CLASP2 PARD3 OTOF ANKRD33B GPR149 GPC5 IQGAP3 PRDM15 STK39 TAOK3 MSR1 NMT2 MUC16 SLC9A9 CDA ADGRA3 SIPA1L3 RNGTT PGM5 CCR4 OLA1 EIF3H MGAT4C TEX28 SULT4A1 CCDC40 DNTTIP2 FBXL14 ULK1 RAC2 AKR1C8 PLPP4 PRKCE FOCAD ROCK2 ABO ORC5 TMEM68 SLC38A9 C10orf67 PCNX1 DCAF1 HACD2 GSG1L TTC6 MCTP2 CHCHD3 IQSEC3 DNAH17 PPP3CA SLC6A15 CCDC148 IP6K1 KDM6B ADGRL4 ATG5 NRCAM CACNA2D3 GPCPD1 SLC10A7 SENP7 NOS3 CCDC73 BCL2 RBFOX3 RAB3B ADGRE2 TSGA10 COL22A1 SCARA5 SLC12A8 ST18 NFATC1 RTN4IP1 RPA2 TMEM132D ALDH9A1 COL4A1 OPRPN SIRPB1 TSBP1 ARMH3 PRAMEF13 C17orf67 SULF2 CKAP2 RPSA2 GRM7 UGT2A3 MARVELD2 TAF4 NCEH1 KIF3B NYX ARSB ADAMTS19 RIC3 PAH CSF1R LPA WASHC1 GCSH CHST9 FGF12 ACER1 NIPAL3 IMPACT LINGO2 TMEM132B MFSD8 PXT1 STPG4 ANP32B CEP126 DFFB BRIP1 RPS6KA2 CELSR1 COL20A1 ARID1B NUTM1 RAD54L2 RYBP PCGF5 NCOR2 ZNF490 UST PRKAG2 SLC14A2 CSRNP1 ANKRD36B EIPR1 LRP1B ASMT A2ML1 CEP44 IGSF9B PKNOX1 C11orf24 SYDE2 PLCL2 MGMT PLPP1 AFAP1 TSPAN9 LCT PTPRT ROBO2 STAB2 CHL1 SLC44A5 SLAIN1 LIMK2 MRFAP1 RBPMS SHC3 IL1RAPL2 MAN2B2 FOXP2 VWA2 ARHGEF10L LRPAP1 CASP8 OR2G6 RNF214 DPP6 CLEC17A LRRIQ1 LRRC38 C13orf42 UBE2G1 GZMA ZNF627 NOS1AP CERS3 ARHGEF3 RBM26 ZNF253 NEDD4L MAPKAP1 MIMS1 GRIN2A CCDC136 RFX7 TOX2 POU2F3 NAF1 TBC1D1 ATAD2B PAIP1 EP300 DISC1 FCMR CDH23 GPKOW ATP9B MAN1A2 SPI1 GALNTL6 UBE2E3 GABRR1 GALNT18 WDR70 RERE KIF2A DEPDC5 MAD1L1 DCDC2 CELF4 PDE10A TEX11 OPHN1 TOP1MT TULP4 IRAG2 TET3 PDLIM3 UBE2D2 NKAIN3 APOA4 DYNC2I1 ENAM PHF21B ATG10 DEUP1 DNAH10 EML5 MSH4 RNF38 SREBF1 NABP1 ENAH SPATA6 SLC6A12 FKBP5 USP3 MYO9A HPSE ZC3H12C AKAP3 WDR7 SYN3 BCL2L13 PATL1 CHRM3 ETHE1 SLC39A11 ANKRD30B EDIL3 MRGPRX1 ARHGAP40 CUX2 ZNF665 PDE1C OR9Q1 CENPI DMD TMEM170B KCNIP4 ACSL3 SORCS1 CACNA1C FOXN3 C4BPA ST3GAL3 SCAMP1 COPB2 CFDP1 ST7 AK8 FER TM4SF1 CATSPERB RYR3 ARHGEF18 ZDHHC20 TSHZ2 MUSK CRLF3 SLC25A31 RNF139 PTPRG MTA3 MACF1 DACT2 STK32A COG3 SEPTIN9 SMYD3 EP400 SATB2 SYNDIG1 CSMD1 MYO3B CNTN4 CKM HAUS2 TOX ALK GPI RRBP1 DGKB EML6 GPR158 DDR2 EPSTI1 CNST COL21A1 SYK MTNR1A LY75-CD302 ZRANB1 PRIM2 ZNF737 PLXNA4 EIF4E TLL2 SAMD12 SYT17 PEBP4 PIAS4 PGBD5 SGMS1 OSBPL9 ABCC4 ASIC2 CCDC88C SUMO3 EDEM2 TBC1D16 TIAM1 FAIM2 NDUFS6 GPA33 GNAL SYT2 TDRD5 FAM167A DTD1 B4GALNT2 DNAJC25 DDX50 ALKAL2 PRDM5 RTN1 DAPK1 FRK MYT1L PDSS1 FSIP1 RRAS2 AGAP1 ICA1 CAMKMT MEOX2 SYNE1 TCEA3 CBFA2T3 ODAD4 DEFB107A MEF2B SGK3 GSTM1 NSMCE2 CAPN11 BBS9 PANK1 GUCY1A2 DNAH6 CALN1 TERT INO80 WAS DAAM2 ARFGEF2 GSTT1 ZNF394 LAMP3 MOCS1 IRS2 MIPOL1 ZNF735 OPRK1 TRPS1 UBR3 NPSR1 MAP3K7CL GFRA2 TMEM132C FAM149A PLAA SLC24A3 ZNF425 IFT52 DENND2B HIVEP3 BANP MAML2 MTCH2 PAK2 MICAL3 GRHL1 CNTNAP2 HS2ST1 TRPC7 MAP3K13 GABRB3 CIMIP6 DHRSX GFPT2 NPHP4 ZNG1A TTYH1 BTNL2 MARK3 TNR EED CCDC77 ARHGAP39 MCF2L2 NOL4L SLC66A2 OTUD7A MISO1 MGA DNAH12 ACTN2 CASTOR2 ACVR1C KLHDC2 SPAG16 HORMAD1 TRIOBP TXNRD2 ZNF681 PCMT1 MYO16 EIF4EBP2 NRDC AHRR PSMD1 TNS1 TAX1BP1 MCM4 C2orf80 WIPF2 PRKCZ DLGAP4 ADAM12 SLC9A3 KIF25 PCCB BIRC7 SPMIP9 ACSM3 CNR2 PCBP3 RBM6 CCDC191 VMP1 TRIM4 OSBPL5 PCSK6 PCDH11X FREM1 DOCK5 FHOD3 KLHL23 FMN2 CYP4F3 NTM FAM234A BHMT
